Paper: PMC10317156
Gene lists read by software from the paper's tables and supplementary files (Rummagene). Names were converted to human gene symbols, whatever the organism studied; row order is not kept.

Column: BST-51-925.nxml--Gene_code
Caption: This domain recognises consensus degron motifs typically composed of a DpSGXX(X)pS sequence within substrates (**Table 1**)  Previously reported bTrCP substratesATF4BCL2L11BORACDC25ACDC25BCLSPNCPEB1-aCTNNB1DEPTORDLG1eEF2KELAVL1EPORFANCMFBXO5FGD1FZR1GHRHNRPDIFNAR1MCL1MYCNFE2L2381LDSAPGSVKQ390NFKB1NFKB2NFKBIANFKBIBNFKBIEPDCD4PER1PER2PLK4PRLRRESTSIPA1L1SNAI1SP1TP53TWST1UHRF1USP37VPUWEE1113SWEEEGFGSS122WWTR1YAP1
Genes (41): ELAVL1 MCL1 YAP1 PDCD4 USP37 PLK4 HNRNPD PER2 TP53 UHRF1 ATF4 NFKB2 FZR1 MYC PRLR CDC25A REST NFKBIB GHR CLSPN DLG1 CTNNB1 FANCM BCL2L11 NFKBIE BORA CDC25B EPOR NFE2L2 PER1 WEE1 FGD1 DEPTOR WWTR1 SP1 FBXO5 NFKBIA SIPA1L1 IFNAR1 SNAI1 NFKB1
